Paper: PMC9759005
Source: Rummagene, which extracts columns of genes from supplementary tables. Genes are given as human symbols even where the study used another organism, and not in the table's order.

Column: dddt-16-4235.nxml--Formulation_Code; dddt-16-4235.nxml--Formula_Code
Caption: The desiccator was tightly closed. The vials were weighed every day for seven days. **Table 2**  Different Physicochemical Parameters of the GZ Bucco-Adhesive FilmsF1F2F3F4F5F6F7F8F9F10F11F12F13F14F15F16
Genes (10): ATP5PF F10 F11 F12 F2 F3 F5 F7 F8 F9
